Gene lists read by software from the paper's tables and supplementary files (Rummagene). Names were converted to human gene symbols, whatever the organism studied; row order is not kept.

Genes (86): ACOT1, ACOT2, ADRA1B, AMY2B, ANKRD12, ANKRD36, ANKRD62, APOBEC3B, ARHGEF5, ATP6V1B2, BSX, C17orf58, C2orf78, CAMTA1, CCDC12, CCL3L1, CCL4, CES1, CFHR1, CSAG1, CYP2D6, DCTN2, DCTN4, DDIT3, DHFR2, DTX3, DUSP11, DUX4, EFR3A, ERC2, FBXO40, FNBP4, FUCA2, GLI1, GSTT1, GTF2H2, HEATR4, HLA-DPA1, HP, HYDIN, IMMP2L, KANSL1, KIF5A, KRCC1, KRT14, KRTAP9-9, LGALS9, LILRA3, LRRC37A3, MBD6, MDFI, METTL2B, MYL3, NBPF3, NOTCH2, NPEPPS, OCLN, PCDHB13, PDXDC1, PGA5, PIP4K2C, PLA2G10, PRAMEF11, PRH1, PRSS3, PTH1R, RDM1, RFPL4A, RHD, RHOXF2, SAA1, SERPINB4, SIRAL2, SLC25A24, SMARCA2, SNTB1, SPDYE6, TBC1D3C, TMIE, TTC1, UGT2B17, UPK3BL1, USP17L2, USP18, ZNF705D, ZNF717
Column: v1.xml-Table_1-Gene_and_or_gene_family

Paper: PMC3533238
